Gene lists read by software from the paper's tables and supplementary files (Rummagene). Names were converted to human gene symbols, whatever the organism studied; row order is not kept.

Genes (6): MPO ELANE CXCL2 IL10 IL6 CXCL1
Column: 41467_2024_48796_MOESM8_ESM.xlsx-Figure_1g-Unnamed_0

Paper: PMC11148175
